Paper: PMC3976615
Source: Rummagene, which extracts columns of genes from supplementary tables. Genes are given as human symbols even where the study used another organism, and not in the table's order.

Column: bph0171-1958.nxml--Locus
Caption: by identification of distinct loci at which pathogenic mutations are associated with Parkinsonism (Table **2**)  Parkinson's disease associated genesα-synucleinParkinUCHL1PINK1DJ-1LRRK2ATP13A2Htra2/OmiFBXO7GBA
Genes (8): ATP13A2, FBXO7, HTRA2, LRRK2, PARK7, PINK1, PRKN, UCHL1

Column: bph0171-1958.nxml--Gene
Genes (7): ATP13A2, FBXO7, GBA1, LRRK2, PARK7, PINK1, UCHL1
